Source: Rummagene, which extracts columns of genes from supplementary tables. Genes are given as human symbols even where the study used another organism, and not in the table's order.

Genes (5): C2, C3, C4A, C5, C6
Column: v1.xml-Table_7-Code

Paper: PMC13604231
